Paper: PMC8933583
Gene lists read by software from the paper's tables and supplementary files (Rummagene). Names were converted to human gene symbols, whatever the organism studied; row order is not kept.

Column: 40119_2021_Article_251.nxml--Gene
Caption: syndrome (DS). The high frequency of PH in this population has probable genetic (Table **1**)  Possible genetic contributions to the development of pulmonary hypertension in Down syndromeCRELD1HEY2GATA3KCNH2ENGFLNAGUSBRCAN1COL18a1APPIFNAR1IFNAR2IFNGR2IL10RB
Genes (13): KCNH2 IFNGR2 RCAN1 IFNAR1 IFNAR2 CRELD1 FLNA IL10RB GATA3 HEY2 ENG APP GUSB
